Paper: PMC12738701
Gene lists read by software from the paper's tables and supplementary files (Rummagene). Names were converted to human gene symbols, whatever the organism studied; row order is not kept.

Column: 41598_2025_28005_MOESM1_ESM.pdf-3-Unnamed_4
Genes (15): ACKR2, ARHGEF15, ATP5PF, BAG6, C3, C4A, C5, C6orf47, CLIC1, F2, F3, F5, MAB21L3, PLEKHM1, RLN2

Column: 41598_2025_28005_MOESM1_ESM.pdf-4-C4
Genes (12): ACKR2, ARHGEF15, BAG6, C4A, C5, C6, C6orf47, CD80, GPANK1, HMX1, MAB21L3, NDUFA2

Column: 41598_2025_28005_MOESM1_ESM.pdf-11-Square
Genes (6): ACKR2, C4A, C6, F2, MAB21L3, MSH5
